Gene lists read by software from the paper's tables and supplementary files (Rummagene). Names were converted to human gene symbols, whatever the organism studied; row order is not kept.

Genes (7): RUNX1, NPM1, ACTN3, DNMT3A, ACTN2, TET2, ACTN1
Column: jcav10p4286.nxml--Variables

Paper: PMC6691690
